Gene lists read by software from the paper's tables and supplementary files (Rummagene). Names were converted to human gene symbols, whatever the organism studied; row order is not kept.

Genes (13): AKR7A2, ALDH9A1, CHCHD1, CMPK1, FH, GARS1, GLRX2, GSR, NAXE, NTHL1, PNPO, PPA2, TOP3A
Column: NIHMS2117943-supplement-MMMC1.pdf-3-Unnamed_2

Genes (38): ACBD6, AKR7A2, ALDH9A1, BAG3, C15orf40, C1QBP, CBR1, CHCHD1, CMPK1, DPH5, EGLN3, ERGIC3, FAAH2, FH, GADD45GIP1, GLRX2, GSR, LAGE3, LSM2, MTPN, MYG1, NAXE, NTHL1, PCBD2, PCSK9, PDGFA, PNPO, PPA2, PTMS, REXO2, RFK, RRAGA, SORD, SPAST, STAT3, TOP3A, TRNT1, UXS1
Column: NIHMS2117943-supplement-MMMC3.xlsx-TableS2-Gene

Genes (11): C15orf40, DPH5, ERGIC3, FAAH2, NTHL1, PCBD2, PCSK9, PDGFA, PTMS, RFK, UXS1
Column: NIHMS2117943-supplement-MMMC3.xlsx-SummarizedChanges-Genes

Genes (2353): AAAS, AAR2, AARS1, AASDHPPT, AATF, ABCC1, ABCE1, ABHD14B, ABHD17B, ABHD4, ACACA, ACBD3, ACBD6, ACIN1, ACLY, ACO1, ACSF3, ACSL4, ACTB, ACTG1, ACTL6A, ACTN1, ACTN4, ACTR2, ACTR8, ACYP1, ADAM15, ADAMTS1, ADAR, ADARB2, ADGRG2, ADH5, ADI1, ADIPOR2, ADISSP, ADK, ADNP, ADO, ADPGK, ADRM1, AEN, AFG3L2, AGFG1, AGTPBP1, AGTRAP, AHCY, AHCYL1, AHSA1, AIFM2, AIMP1, AIMP2, AK1, AK3, AK6, AKAP12, AKIRIN2, AKR1A1, AKR7A2, ALAS1, ALCAM, ALDH3A2, ALDH5A1, ALDH7A1, ALDH9A1, ALDOA, ALDOC, ALG10B, ALG13, ALPI, ALPP, ALYREF, AMFR, AMOTL2, AMPD2, ANAPC10, ANAPC11, ANAPC15, ANKFY1, ANKH, ANKRD39, ANKRD52, ANKRD54, ANO10, ANO6, ANTKMT, ANXA11, ANXA6, ANXA7, AP1G1, AP1M1, AP1S1, AP2A1, AP2S1, AP3B1, AP3M1, APEH, APEX1, API5, APLP2, APMAP, APOL1, APOL2, APOL6, APP, AQP3, AQR, ARB2A, ARCN1, ARF3, ARFGAP3, ARFIP2, ARFRP1, ARGLU1, ARHGAP1, ARHGDIA, ARHGEF2, ARHGEF39, ARHGEF7, ARIH1, ARL14EP, ARL3, ARL5B, ARL8B, ARLN, ARMC6, ARPC5, ARPP19, ARRDC2, ASAH1, ASCC1, ASCC2, ASF1A, ASF1B, ASPH, ASPM, ASXL1, ATAD3A, ATF1, ATF3, ATF6, ATIC, ATL3, ATOX1, ATP1A1, ATP1B3, ATP2A2, ATP2C1, ATP5F1A, ATP5MC2, ATP5MC3, ATP5MJ, ATP5PB, ATP6AP1, ATP6AP2, ATP6V0B, ATP6V1A, ATPSCKMT, ATXN10, ATXN2, ATXN2L, AURKA, AURKAIP1, AURKB, AVEN, AXL, B2M, B3GALT6, B4GALT1, B4GAT1, B9D1, BACE2, BAG1, BAG3, BAG6, BAIAP2L1, BASP1, BAX, BAZ2A, BBLN, BBS4, BCAR1, BCL10, BCL2L13, BET1, BEX3, BHLHE40, BID, BIRC5, BIRC6, BLMH, BMP1, BNIP2, BOD1L1, BPNT1, BPNT2, BRAP, BRCA1, BRD8, BRI3BP, BRMS1L, BROX, BSG, BST2, BTBD1, BTBD3, BTD, BTG3, BUB1B, BUB3, BZW2, C11orf58, C11orf86, C14orf119, C15orf40, C1GALT1, C1GALT1C1, C1QBP, C1QTNF6, C1S, C1orf122, C1orf174, C4BPB, C5orf22, C5orf24, C6orf120, C6orf136, C8orf33, C9orf40, C9orf85, CAD, CALCOCO1, CALD1, CALM1, CALM3, CALR, CALU, CAMK2G, CAMKK2, CAND1, CANX, CAPN2, CAPRIN1, CAPZA2, CAPZB, CARD19, CARS2, CASP3, CASP7, CASP8, CASP9, CAST, CAV1, CAV2, CBFA2T2, CBR1, CBR4, CBX1, CBX5, CBX6, CCDC117, CCDC120, CCDC127, CCDC134, CCDC18, CCDC28A, CCDC34, CCDC47, CCDC50, CCDC51, CCDC59, CCDC6, CCDC77, CCDC86, CCDC93, CCDC97, CCN1, CCN2, CCN5, CCNB1, CCNB2, CCNC, CCND1, CCND3, CCNDBP1, CCNE1, CCNG1, CCNT2, CCSAP, CCT2, CCT3, CCT4, CCT6A, CCT7, CD151, CD276, CD2BP2, CD44, CD46, CD47, CD59, CD63, CD81, CDC25B, CDC25C, CDC34, CDC42EP2, CDC42SE1, CDC45, CDC50A, CDC6, CDC7, CDCA3, CDCA5, CDCA8, CDIN1, CDK18, CDK2, CDK2AP1, CDK2AP2, CDK5RAP1, CDK5RAP3, CDK9, CDKN1A, CDKN1C, CDKN3, CDV3, CDYL2, CEBPG, CEBPZOS, CENPB, CENPF, CENPN, CENPO, CENPV, CEP120, CEP20, CEP295, CEP55, CEP57, CEP78, CERCAM, CERS6, CETN2, CETN3, CFD, CFL1, CFL2, CFLAR, CGAS, CHAF1A, CHAF1B, CHCHD1, CHD1L, CHLSN, CHMP1A, CHMP2A, CHMP4C, CHMP7, CHP1, CHPT1, CHRAC1, CHST11, CHST14, CHTF18, CHTF8, CHTOP, CIAO1, CIB1, CINP, CIRBP, CISD3, CISH, CIT, CITED2, CKAP4, CKS2, CLASP2, CLN6, CLNS1A, CLPP, CLPTM1L, CLPX, CLSTN1, CLTA, CLTB, CLU, CMAS, CMC1, CMC2, CMIP, CMPK1, CMTM7, CMTM8, CMTR1, CNBP, CNIH4, CNN2, CNN3, CNOT10, CNOT11, CNOT2, CNOT8, CNOT9, CNP, COA4, COA6, COL4A1, COL4A2, COLGALT1, COMMD4, COMMD5, COMMD7, COMMD9, COMT, COMTD1, COPB2, COPE, COPG1, COPS2, COPS5, COPS6, COPS7A, COPZ1, COQ10A, COQ6, COQ7, COTL1, COX14, COX16, COX4I1, COX5A, COX6B1, COX6C, COX7B, CPNE1, CPNE8, CPPED1, CPS1, CPSF6, CPSF7, CPT1A, CPT2, CPTP, CPVL, CRBN, CRCP, CRELD2, CREM, CRIPT, CRISPLD2, CRKL, CRLS1, CROT, CRTAP, CRTC3, CRYZ, CSDE1, CSNK1D, CSNK2A2, CSNK2B, CSRNP1, CSTB, CTBP1, CTDNEP1, CTH, CTNNB1, CTNNBIP1, CTNND1, CTPS1, CTPS2, CTSC, CTSZ, CTU1, CUL2, CUL4A, CUL4B, CUTA, CUTC, CXCL16, CXCR4, CYB5D2, CYB5R1, CYB5R3, CYC1, CYP1B1, CYRIB, CYSTM1, CZIB, D2HGDH, DAG1, DAGLB, DAP, DAPK3, DARS1, DARS2, DAZAP1, DAZAP2, DBF4, DBI, DCAF7, DCP2, DCTN1, DCTN6, DDB1, DDIT4, DDR1, DDX1, DDX10, DDX17, DDX18, DDX19A, DDX20, DDX21, DDX24, DDX31, DDX46, DDX47, DDX5, DDX50, DDX54, DDX56, DEAF1, DEGS1, DEK, DELE1, DEPDC1, DERA, DERL1, DESI1, DFFA, DFFB, DGAT1, DGUOK, DHCR7, DHRS7, DHX15, DHX29, DHX33, DHX37, DHX57, DHX8, DIAPH3, DIS3L, DKC1, DLAT, DLG3, DLGAP5, DMAP1, DMD, DNAJA2, DNAJB11, DNAJC11, DNAJC15, DNAJC21, DNAJC3, DNAJC7, DNASE2, DNMT3B, DNPEP, DNTTIP2, DPH5, DPH6, DPM2, DPP7, DPP9, DPY19L1, DRG1, DRG2, DSC3, DSG2, DSN1, DSTN, DTL, DTYMK, DUS2, DUSP1, DUSP9, DYNC1H1, DYNLL1, DYNLL2, DYNLRB1, E2F3, E4F1, EAF1, EBP, ECD, ECE1, ECE2, ECHDC3, ECI1, ECI2, ECPAS, EDC4, EDIL3, EDRF1, EEF1A2, EEF1D, EEF2, EEIG2, EFEMP1, EFHD1, EFNA1, EFNA3, EFR3A, EFTUD2, EGFLAM, EGFR, EGLN3, EHD1, EHD2, EHMT2, EID2, EIF2AK1, EIF2AK2, EIF2B1, EIF2S1, EIF3D, EIF3G, EIF3I, EIF3J, EIF3K, EIF3M, EIF4EBP1, EIF4G1, EIF4G2, EIF4G3, EIF5A2, ELAVL1, ELF3, ELOB, ELOF1, ELOVL1, ELP1, ELP4, ELP5, EMC1, EMC10, EML3, EMP2, EMP3, ENAH, ENDOG, ENG, ENO3, ENOPH1, ENSA, ENTPD6, ENY2, EP400, EPB41L1, EPHA2, EPRS1, ERGIC1, ERGIC3, ERI3, ERLIN2, ERP44, ERVK3-1, ESCO2, ESD, ESPL1, ETNK1, ETS2, EXOSC8, EXT2, EZR, F2R, F3, FAABTP, FAAH2, FADD, FADS1, FADS3, FAHD2A, FAM107B, FAM111A, FAM114A1, FAM120A, FAM120C, FAM168A, FAM168B, FAM174C, FAM199X, FAM216A, FAM241B, FAM32A, FAM3A, FAM50A, FANCI, FASTKD2, FASTKD3, FBH1, FBLN5, FBN2, FBRS, FBXL17, FBXL18, FBXO11, FBXO7, FBXO9, FDPS, FDX1, FEN1, FERMT1, FERMT2, FERRY3, FH, FHL1, FHL2, FIBCD1, FKBP2, FKBP4, FKBP9, FLAD1, FLNB, FLVCR1, FMNL1, FNBP1L, FNDC3A, FNTA, FOS, FOSL1, FOSL2, FOXA1, FOXJ3, FOXN2, FPGS, FSCN1, FSTL1, FSTL3, FTL, FTSJ1, FUCA2, FUNDC1, FUOM, FUS, FXYD5, FYTTD1, FZD2, FZR1, G2E3, G3BP1, G3BP2, G6PC3, GABARAPL1, GADD45A, GADD45B, GADD45GIP1, GALE, GALK2, GALNT2, GALNT7, GAN, GANAB, GAPVD1, GAR1, GART, GATAD1, GATAD2A, GBA1, GBE1, GCAT, GCLM, GCN1, GDA, GDE1, GDI1, GEMIN4, GEMIN7, GEMIN8, GFPT1, GFUS, GGA2, GGCT, GGNBP2, GINS2, GINS4, GK5, GLCE, GLG1, GLO1, GLRX2, GMDS, GMFB, GMNN, GMPPB, GMPR2, GMPS, GNA11, GNAI1, GNAI3, GNAS, GNE, GNL2, GNL3L, GNPDA2, GNPNAT1, GNS, GOLM1, GOLM2, GOLPH3, GOLT1B, GON7, GORASP2, GOT2, GPC1, GPHN, GPI, GPNMB, GPRC5A, GPX4, GRAMD1A, GRHPR, GRINA, GRSF1, GSDMD, GSDME, GSE1, GSPT1, GSR, GSTM3, GSTM4, GSTZ1, GTF2A1, GTF2F2, GTF2H3, GTF2H5, GTF2I, GTF2IRD1, GTF3A, GTF3C2, GTF3C4, GTF3C5, GTSE1, GUCD1, GYG1, GYG2, GYS1, H1-0, H1-10, H1-4, H2AJ, H3C8, HACD1, HACD2, HACD3, HACL2, HADH, HADHB, HAGH, HAGHL, HAT1, HAX1, HBP1, HCFC1R1, HDAC2, HDDC3, HDGF, HDIP1, HDLBP, HEATR3, HEBP1, HERPUD1, HES4, HGSNAT, HIBADH, HILPDA, HINT2, HK1, HK2, HLA-E, HLTF, HM13, HMG20B, HMGB2, HMGCS1, HMGN4, HMGXB3, HMMR, HMOX2, HNRNPA0, HNRNPA2B1, HNRNPAB, HNRNPD, HNRNPH1, HNRNPL, HNRNPLL, HNRNPR, HNRNPU, HNRNPUL1, HOOK3, HOXB7, HOXC10, HOXC11, HP1BP3, HPRT1, HPS5, HS1BP3, HSBP1, HSD17B4, HSD17B8, HSDL2, HSP90AA1, HSP90B1, HSPA12A, HSPA4L, HSPA5, HSPA8, HSPB1, HSPB7, HSPBAP1, HSPD1, HSPG2, HSPH1, HYAL1, HYAL2, HYOU1, IARS1, ICAM1, ID3, IDE, IDI1, IER2, IFI16, IFI27L1, IFNGR2, IFRD2, IFT27, IGF2BP1, IGF2R, IGFBP3, IGFBP4, IKBKG, IL17RA, IL18, IL32, IL6ST, ILK, ILKAP, IMMP2L, IMP4, INCENP, ING3, INIP, INO80E, INSIG1, INTS10, IP6K2, IPO5, IPO9, IREB2, IRF2BP1, IRF3, IRGQ, IRS2, ISG15, ISOC2, ISY1, ITFG1, ITGA6, ITGAV, ITGB3BP, ITGB8, ITM2B, ITPK1, ITPRIP, IWS1, JAK1, JAZF1, JKAMP, JMJD4, JMJD6, JMJD8, JPT1, JTB, JUNB, JUP, KANK2, KARS1, KAT7, KATNA1, KCNAB2, KCNK15, KCTD20, KCTD3, KDELR2, KDELR3, KDM1A, KDM2A, KDM4B, KDM5B, KDM5C, KDSR, KEAP1, KHDRBS1, KIAA0586, KIAA0930, KIAA1671, KIF11, KIF15, KIF22, KIF23, KIF2C, KIFC1, KIRREL1, KIZ, KLC4, KLF10, KLF16, KLF4, KLF5, KLHL13, KLHL20, KLHL42, KMT5A, KNL1, KPNA1, KPNA2, KPNA4, KPNA6, KPNB1, KRABD4, KRAS, KXD1, KYNU, L3HYPDH, L3MBTL2, LAGE3, LAMB1, LAMB2, LAMB3, LAMP1, LAMP2, LAMTOR4, LAMTOR5, LANCL1, LAPTM4A, LAPTM4B, LARP1, LARP1B, LARP4B, LBR, LCLAT1, LDB1, LDHA, LDHB, LDLR, LDLRAP1, LDOC1, LEPROTL1, LGALS1, LGALS3BP, LIFR, LIMS1, LIN9, LIPA, LIX1L, LMAN1, LMNA, LMNB1, LMNB2, LMO7, LONP2, LONRF3, LOXL2, LPCAT1, LPL, LRP10, LRPPRC, LRRC41, LRRC42, LRRC57, LRRC58, LRRC59, LRRFIP1, LRWD1, LSG1, LSM14A, LSM2, LSM4, LSM5, LSM7, LSM8, LTO1, LTV1, LUC7L2, LY6E, LY6K, LYRM4, LYRM7, MACROD1, MAD1L1, MAD2L2, MAFF, MAFG, MAFK, MAGEA1, MAGEF1, MAGOHB, MAGT1, MAK16, MALSU1, MAN2A1, MAN2B1, MAOB, MAP1S, MAP2K2, MAP3K11, MAP4, MAPK1, MAPK12, MAPK14, MAPK1IP1L, MAPKAPK2, MAPRE2, MARCKS, MARCKSL1, MARS2, MARVELD1, MAT2A, MATR3, MAX, MAZ, MB, MBLAC2, MBOAT7, MCAM, MCCC1, MCFD2, MCL1, MCM3, MCM4, MCM5, MCM7, MCMBP, MCTS1, MDC1, MDH1, MDH2, ME1, MED14, MED15, MED17, MED18, MED20, MED24, MED6, MELK, MEN1, METAP2, METTL25B, METTL26, METTL9, MFAP1, MFAP3, MFGE8, MFN2, MFSD12, MGMT, MGST2, MICOS13, MICU1, MIDN, MIEN1, MIF4GD, MINPP1, MIPOL1, MIS18BP1, MISO1, MKLN1, MKNK2, MLF2, MLH3, MLKL, MLST8, MLX, MNAT1, MND1, MOAP1, MOB1A, MOB1B, MOGS, MORF4L2, MPC2, MPLKIP, MPND, MPP7, MPV17, MRE11, MRFAP1, MRFAP1L1, MRM1, MRM2, MRPL1, MRPL12, MRPL14, MRPL16, MRPL18, MRPL21, MRPL33, MRPL38, MRPL4, MRPL40, MRPL51, MRPL53, MRPS16, MRPS25, MRPS26, MRPS27, MRPS34, MRPS35, MRPS7, MSLN, MSRA, MSRB3, MSX1, MTCH1, MTCH2, MTERF3, MTHFD1, MTHFD1L, MTPN, MTR, MTRR, MTX3, MVB12B, MYADM, MYG1, MYL6, MYL9, MYLK3, MYO1B, MYO1C, MYOF, MYPN, MZT1, NAA10, NAA15, NAA60, NABP2, NACA, NACC2, NADK2, NAE1, NAGA, NAGPA, NAP1L1, NAPA, NAPG, NARS1, NASP, NAT10, NAT14, NAXE, NCAPD3, NCAPG, NCBP1, NCBP2, NCOA4, NCOA5, NDFIP2, NDRG3, NDUFA2, NDUFA3, NDUFA9, NDUFAF3, NDUFAF4, NDUFAF6, NDUFB10, NDUFB6, NDUFS5, NDUFS8, NDUFV1, NDUFV3, NECTIN2, NEIL3, NEK2, NEK6, NEK9, NELFE, NET1, NFE2L2, NFIC, NFRKB, NFYB, NFYC, NGLY1, NHERF1, NIBAN2, NIPA1, NIPSNAP2, NIPSNAP3A, NIT2, NKIRAS2, NLN, NMD3, NME6, NMI, NMRAL1, NNT, NOAZFP, NOCT, NOL7, NOL8, NONO, NOP2, NOP56, NPC1, NPLOC4, NPNT, NPR3, NPRL2, NPTN, NPTX1, NQO1, NQO2, NR2C2, NR4A2, NRBP1, NRM, NSD1, NSD2, NSDHL, NSMCE4A, NSUN2, NT5C3A, NT5C3B, NTMT1, NTN4, NUBP2, NUCKS1, NUCLEOLIN, NUDCD1, NUDCD2, NUDCD3, NUDT1, NUDT12, NUDT21, NUDT5, NUFIP2, NUMA1, NUMBL, NUP133, NUP153, NUP155, NUP160, NUP210, NUP62CL, NUP85, NUP93, NUP98, NXF1, OAT, OAZ2, OBSL1, OCIAD1, OCRL, ODF2, OGDH, OGFR, OGT, OIP5, OLA1, OLFM1, OLR1, OPA1, OPLAH, ORC4, ORC5, ORMDL1, ORMDL2, ORMDL3, OSBPL8, OSER1, OSGIN2, OSMR, OSTF1, OTUD5, OTUD6B, OXCT1, OXSR1, P2RY6, P3H2, P3H4, P4HA2, P4HB, P4HTM, PA2G4, PABIR2, PABPC1, PABPN1, PACC1, PACSIN3, PAF1, PAFAH1B1, PAFAH1B2, PAFAH1B3, PAFAH2, PAICS, PAIP1, PAIP2, PAK1, PALLD, PALS1, PANK2, PAPSS2, PAQR3, PARD6B, PARK7, PARN, PARP12, PARPBP, PAXBP1, PBDC1, PBK, PBXIP1, PCBD1, PCBD2, PCBP2, PCGF1, PCID2, PCOLCE2, PCSK9, PCYOX1, PDCD2, PDCD6, PDCD6IP, PDCL, PDE12, PDE4D, PDE6D, PDGFA, PDHA1, PDIA3, PDIA4, PDIA6, PDK1, PDP2, PDXK, PEBP1, PEG10, PES1, PEX5, PFAS, PFDN6, PFKM, PFN2, PGAP2, PGD, PGK1, PGLS, PGM2L1, PGRMC2, PHACTR4, PHAX, PHB2, PHC2, PHF19, PHGDH, PHLDA3, PI4KB, PICALM, PICK1, PIEZO1, PIGP, PIH1D1, PIK3C2B, PIM1, PIMREG, PIP4K2B, PIR, PITHD1, PITPNA, PJA2, PKM, PKP3, PLAA, PLD1, PLEC, PLEKHB2, PLEKHH3, PLGRKT, PLIN3, PLK1, PLOD2, PLPP1, PLPP5, PLSCR1, PLSCR3, PLXND1, PMM2, PNKD, PNP, PNPLA2, PNPLA3, PNPO, PNRC1, POC1A, POC5, PODXL, POFUT4, POGLUT3, POGZ, POLA2, POLB, POLD2, POLE3, POLR1E, POLR1H, POLR2A, POLR2E, POLR2F, POLR2G, POLR2H, POLR3D, POLR3F, POLR3K, POMT1, POP4, PPA1, PPCDC, PPHLN1, PPIF, PPIL3, PPIP5K2, PPP1CB, PPP1R13L, PPP1R15B, PPP1R35, PPP2R1A, PPP2R2A, PPP2R5D, PPP4C, PPP4R1, PPP6R3, PQBP1, PRAME, PRC1, PRDX5, PREPL, PRICKLE3, PRKAG1, PRKAR1A, PRKAR2A, PRKCSH, PRKDC, PRKRA, PRMT1, PRMT3, PRMT5, PRMT7, PRNP, PROS1, PRPF4, PRPF40A, PRPF8, PRPSAP1, PRR3, PRSS23, PRUNE1, PSEN1, PSEN2, PSIP1, PSMA4, PSMA5, PSMB2, PSMB3, PSMB4, PSMB8, PSMC3, PSMD1, PSMD10, PSMD12, PSMD13, PSMD4, PSMD7, PSMD8, PSME3, PSMF1, PSMG1, PSMG2, PSMG3, PSMG4, PSRC1, PTBP1, PTBP2, PTBP3, PTDSS1, PTDSS2, PTEN, PTGFRN, PTK2, PTK6, PTMS, PTOV1, PTP4A1, PTPA, PTPN1, PTPN18, PTRH2, PUS7, PUS7L, PVR, PXDC1, PXDN, PXN, PYCR1, PYGB, QKI, QPRT, QRICH1, QSOX1, QTRT1, RAB11A, RAB11B, RAB11FIP5, RAB14, RAB18, RAB1A, RAB1B, RAB29, RAB34, RAB3GAP1, RAB5B, RAB5C, RAB9A, RABEP1, RABEPK, RABGAP1, RABGAP1L, RABGGTB, RACK1, RAD1, RAD23A, RAD23B, RAD54B, RAE1, RANBP2, RANBP3, RANBP9, RANGAP1, RASL11A, RASSF9, RBBP4, RBBP7, RBCK1, RBIS, RBM10, RBM17, RBM23, RBM25, RBM39, RBM42, RBM45, RBMS1, RBMX2, RBPMS, RBPMS2, RBX1, RCC1, RCC2, RCCD1, RCE1, RCN2, RCOR1, RDH11, RDH13, RDH14, RDX, RECQL, REEP3, REEP5, RELB, REST, RETREG3, RETSAT, REX1BD, REXO2, RFC3, RFK, RFNG, RFWD3, RGS2, RHBDD3, RHBDF2, RHOBTB3, RHOC, RHOF, RHOV, RIF1, RILPL2, RIMKLB, RINT1, RIOK2, RIPK1, RLIG1, RLIM, RMC1, RNASEH2C, RND3, RNF114, RNF149, RNF167, RNF187, RNF2, RNF26, RNF7, RNH1, RNPEP, RO60, ROGDI, ROMO1, RPA1, RPA2, RPAP3, RPIA, RPL11, RPL18, RPL22L1, RPL30, RPL37A, RPL38, RPN1, RPN2, RPP25, RPRD1B, RPS11, RPS19BP1, RPS23, RPS27L, RPS5, RPUSD1, RRAGA, RRAGC, RRM1, RRM2, RRP12, RRP15, RRP36, RRS1, RSPH3, RSRC1, RTCA, RTCB, RTL6, RTN3, RTN4, RTN4RL2, RUVBL1, RWDD1, S100A10, S100A16, S100A4, SAC3D1, SACK1A, SAFB, SAMD1, SAP130, SAP30, SAPCD2, SAR1B, SARAF, SART3, SASS6, SAT2, SCAF11, SCAI, SCAMP3, SCAMP4, SCAND1, SCARB1, SCCPDH, SCFD2, SCML2, SCNM1, SCO1, SCO2, SCOC, SCP2, SDC1, SDC2, SDHB, SEC13, SEC16A, SEC24B, SEC24D, SEC61A1, SEC61B, SEC62, SEH1L, SEL1L, SELENOI, SELENOO, SELENOT, SEMA4B, SERBP1, SERINC1, SERINC3, SERP1, SERPINB6, SERPINE1, SERPINE2, SERPINH1, SETD6, SF1, SF3A1, SF3B3, SFPQ, SGCE, SGK1, SGO2, SH2D4A, SH3BGRL, SH3BP5, SH3PXD2B, SHARPIN, SHC1, SHCBP1, SHISA5, SHTN1, SIN3A, SIRAL2, SIRT2, SIVA1, SIX5, SKA3, SKIC8, SKP1, SLBP, SLC12A9, SLC16A3, SLC16A6, SLC19A2, SLC22A3, SLC22A5, SLC25A1, SLC25A13, SLC25A17, SLC25A20, SLC25A24, SLC25A3, SLC25A38, SLC25A5, SLC26A2, SLC29A2, SLC2A13, SLC30A1, SLC30A6, SLC33A1, SLC35A3, SLC35A4, SLC35B1, SLC35F6, SLC38A2, SLC39A14, SLC39A9, SLC3A2, SLC46A1, SLC46A3, SLC48A1, SLC49A4, SLC50A1, SLC52A2, SLC61A1, SLC66A1, SLC67A1, SLC6A15, SLC6A6, SLC7A1, SLC7A2, SLC7A5, SLCO4A1, SLFN12, SLITRK4, SLTM, SMAD2, SMAGP, SMARCA1, SMARCA4, SMARCA5, SMARCB1, SMARCD1, SMC1A, SMC3, SMC4, SMIM12, SMIM20, SMIM7, SMOC1, SMOX, SMPD4, SMPDL3A, SMU1, SMYD4, SNAP29, SNAP47, SNAPC3, SNAPC5, SNCG, SND1, SNF8, SNIP1, SNRNP35, SNRNP70, SNRPB, SNRPB2, SNRPD2, SNTB1, SNTB2, SNU13, SNX14, SNX17, SNX3, SNX5, SNX8, SOAT1, SOCS3, SOD2, SON, SORBS2, SORBS3, SORD, SP3, SPAG7, SPAG9, SPART, SPAST, SPATS2L, SPC25, SPCS1, SPCS3, SPECC1, SPHK1, SPINDOC, SPINT1, SPIRE1, SPNS1, SPRTN, SPRYD3, SPSB1, SPTAN1, SPTSSA, SPTY2D1, SQLE, SQSTM1, SRI, SRP14, SRP72, SRPK1, SRPK2, SRRM2, SRRT, SRSF1, SRSF11, SRSF2, SRSF7, SSB, SSR2, SSR3, SSRP1, ST3GAL4, STAM, STAMBP, STARD4, STAT3, STAU1, STEAP4, STIP1, STK3, STK38, STMN1, STOM, STOML2, STRA6, STRBP, STT3B, STX4, STX5, STXBP1, SUDS3, SUFU, SUMO3, SUN1, SUN2, SUOX, SUPT16H, SUPT4H1, SURF2, SURF4, SUV39H1, SYAP1, SYF2, SYNCRIP, SYNPO, TACC2, TACC3, TAF1, TAF10, TAF12, TALDO1, TAPBP, TBC1D22A, TBC1D9B, TBL3, TBP, TBX1, TCAF1, TCEAL4, TCEAL9, TCEANC2, TCERG1, TCIM, TCP1, TCTA, TDRP, TEAD1, TEAD3, TECR, TENT4A, TENT4B, TENT5A, TESMIN, TEX19, TEX264, TEX30, TFAM, TFAP2A, TFAP4, TFCP2, TFDP2, TFG, TFPI, TFRC, TGFB2, TGIF1, TGM2, TGOLN2, TGS1, THAP4, THBS1, THOC5, THOC6, THOC7, THOP1, THYN1, TIA1, TIAL1, TICRR, TIFA, TIMM10B, TIMM13, TIMM17B, TIMM22, TIMMDC1, TIPRL, TKFC, TLE3, TLE5, TLX3, TM4SF1, TM9SF2, TMA16, TMBIM6, TMCO1, TMCO4, TMED3, TMED4, TMED5, TMEM106B, TMEM106C, TMEM107, TMEM11, TMEM120A, TMEM123, TMEM127, TMEM135, TMEM138, TMEM147, TMEM14A, TMEM14C, TMEM161A, TMEM161B, TMEM165, TMEM18, TMEM186, TMEM187, TMEM205, TMEM208, TMEM209, TMEM222, TMEM245, TMEM248, TMEM263, TMEM33, TMEM41A, TMEM41B, TMEM45A, TMEM47, TMEM65, TMEM70, TMEM87A, TMEM9B, TMPO, TMPRSS3, TMUB2, TMX3, TNFAIP1, TNIP1, TNPO1, TNPO2, TNS2, TNS3, TOLLIP, TOMM20, TOMM22, TOMM40, TOP1, TOP2A, TOR3A, TP53, TP53BP2, TPD52L1, TPD52L2, TPGS2, TPM1, TPM2, TPR, TPRA1, TRA2A, TRA2B, TRABD, TRABD2A, TRAF4, TRAF6, TRAF7, TRAFD1, TRAM1, TRAPPC3, TRIB3, TRIM27, TRIM28, TRIM33, TRIM44, TRIM47, TRIM56, TRIM65, TRIM7, TRIML2, TRIP13, TRIQK, TRIT1, TRMT1, TRMT10C, TRMT2A, TRNAU1AP, TRNT1, TSC22D1, TSC22D2, TSC22D3, TSEN15, TSEN34, TSLIG3A, TSLIG3B, TSN, TSPAN13, TSPAN3, TSPAN31, TSPAN4, TSPAN9, TSPO, TSR3, TTC32, TTC33, TTC39C, TTC7A, TTI2, TTK, TUBB4B, TUBG1, TUBGCP3, TUBGCP4, TUFM, TULP3, TWF2, TWIST1, TWIST2, TXN, TXNDC11, TXNDC12, TXNDC9, TXNL4A, TXNRD1, TXNRD2, TYSND1, TYW3, U2AF2, U2SURP, UBA1, UBA5, UBAC2, UBALD2, UBC, UBE2A, UBE2D2, UBE2E1, UBE2E2, UBE2G1, UBE2I, UBE2K, UBE2M, UBE2Q1, UBE2R2, UBE2Z, UBE3A, UBE4B, UBTD2, UBXN4, UCHL5, UCK2, UFD1, UFSP2, UGCG, UGGT1, UGP2, UMPS, UNG, UNKL, UPP1, UQCC3, UQCC5, UQCC6, UQCRQ, URB1, UROD, UROS, USP10, USP13, USP14, USP19, USP22, USP3, USP33, USP48, USP7, UTP14A, UTP15, UTP18, UTP20, UXS1, VAMP8, VAPB, VASN, VAT1, VCL, VDAC3, VHL, VIM, VMA21, VMP1, VPS26C, VPS29, VPS4A, VPS4B, VPS51, VTI1A, VTI1B, VWA5A, WARS1, WASL, WDHD1, WDR12, WDR13, WDR18, WDR26, WDR3, WDR35, WDR43, WDR45, WDR5, WDR54, WDR55, WDR77, WEE1, WFS1, WNK1, WNT5A, WNT7B, WRAP73, WWTR1, XAB2, XPNPEP1, XPO1, XPOT, YAP1, YBEY, YBX3, YDJC, YEATS4, YIF1A, YIF1B, YIPF2, YIPF6, YME1L1, YRDC, YTHDC1, YTHDC2, YTHDF3, YWHAB, YWHAE, YWHAG, YY1AP1, ZBTB11, ZBTB33, ZBTB7A, ZC3H14, ZC3H7A, ZC3HAV1, ZC3HC1, ZDHHC13, ZDHHC24, ZFAND5, ZFP1, ZFPL1, ZIC2, ZMPSTE24, ZMYM3, ZMYND19, ZNF136, ZNF143, ZNF195, ZNF267, ZNF274, ZNF281, ZNF3, ZNF318, ZNF324, ZNF384, ZNF398, ZNF460, ZNF503, ZNF584, ZNF622, ZNF629, ZNF638, ZNF644, ZNF687, ZNF721, ZNF746, ZNF789, ZNF84, ZSWIM7, ZWINT, ZYX
Column: NIHMS2117943-supplement-MMMC2.xlsx-DeepLoc2-Symbol

Genes (331): ABCD1, ACADVL, ACOT2, ADK, AGO2, AGPAT5, AIFM2, ALDH5A1, ALDH7A1, ALG9, ALPK2, ANKLE2, APTX, ARHGEF2, ARID1B, ARL2BP, ARMC6, ASAH1, ASXL1, ASZ1, AURKB, BACE2, BBIP1, BCKDHA, BDKRB2, BEGAIN, BIN1, BNC2, BNIP3L, BORA, BPNT1, BRCA1, BRD2, BSCL2, C1QTNF6, CASP9, CAV1, CC2D2A, CD2AP, CD46, CDK2AP2, CDK6, CFD, CFLAR, CHMP7, CIZ1, CLIP1, CLPP, CMC4, CMTM6, CNOT1, COA6, COA7, COG4, COL9A3, COX6A1, CREB3L2, CRTAP, CTBP1, CTNNB1, CTSD, CUTC, CYB5B, DAGLB, DDX39A, DLG3, DLGAP4, DLL3, DMD, DNAAF5, DYRK1A, DYRK4, ECI2, EEF1D, EFTUD2, EGFLAM, EHD4, EHMT1, EIF3B, ELAC2, ELP6, EMD, ENPP1, EPAS1, EPB41, EPB41L1, ERBB2, ERCC2, ERCC3, ERF, ERLIN1, ETFB, F12, FAM219B, FBXO34, FH, FLAD1, FLNA, FLNB, FNTA, FOSL1, FOSL2, FOXC1, FPGS, GABARAPL1, GALE, GARS1, GATB, GFER, GFM1, GFPT1, GGA2, GLA, GNAS, GPAA1, GSN, GSPT1, GTSE1, HACD3, HADH, HADHB, HAX1, HDAC2, HDAC7, HDAC8, HMOX1, HNMT, HNRNPU, HOXC9, HP1BP3, IDH3A, IFNGR2, IGF1R, IL10RB, IL6ST, IMPDH1, ITPR1, ITPRIP, IVD, JPT1, KDM5B, KDM6A, KIAA0586, KIF23, KIRREL1, KITLG, KLHL35, KLHL7, KPNA1, KPNA3, KPNA6, KYNU, L1CAM, LAP3, LIFR, LIMS2, LRBA, LRRC41, LRRFIP1, MACROH2A1, MALSU1, MAN1B1, MET, MIF, MLH1, MOB1B, MOV10, MPV17, MRE11, MRPL53, MRPS26, MSH2, MTG1, MVB12A, MYLK3, MYORG, MYPN, NDRG1, NDUFAF4, NDUFAF6, NDUFS1, NDUFS8, NEFH, NEIL2, NF2, NIPA1, NIT1, NLN, NPR3, NSMCE4A, NTHL1, NUDCD2, OCRL, OFD1, OGFOD1, OIP5, ORMDL2, OTUD5, OXCT1, PALLD, PANK2, PCID2, PDE12, PDE3A, PDLIM2, PDXK, PEPD, PFN2, PGRMC1, PGRMC2, PHF20, PIGP, PKP4, PLD2, PLEC, PLIN3, PNPO, PODXL, POFUT1, POLD1, POMT1, POP1, PPP1R15B, PREPL, PSMB4, PSMB6, PTPA, PXDN, PYCR2, RAB3IL1, RBFOX2, RDH14, REXO2, RIN2, RLIM, RNASEH2C, RP2, RRP36, RTN2, SAR1B, SCP2, SCYL1, SDC2, SDHA, SEC22C, SEC24C, SELENOO, SERPINH1, SETD1B, SEZ6L2, SGTB, SH3TC1, SIAE, SIN3A, SLC19A2, SLC1A3, SLC35B2, SLC39A4, SLC52A2, SLC7A2, SMARCA1, SMIM7, SNRNP70, SNX10, SNX27, SOX4, SPECC1, SPG11, SPPL2A, SQSTM1, SRI, STAU1, STRAP, SYNCRIP, TAPBP, TBCD, TBK1, TEX264, TGFB2, TIMELESS, TIMM10B, TLCD3A, TLK1, TMEM14C, TMEM18, TMEM248, TMTC3, TNFRSF12A, TPCN1, TPGS2, TPP1, TPP2, TRAM1, TRIP10, TRIP13, TRMT5, TRNT1, TRRAP, TXNRD2, TYMP, UBA1, UBA6, UBAC2, UBE2A, UBE2C, UBE3A, UFSP2, UROD, USP24, USP47, USP7, UTP23, VCL, VHL, VIM, VMA22, WARS1, WASHC2A, WASHC2C, WDR3, WDR74, YAP1, YWHAG, ZBTB11, ZEB2, ZFYVE19, ZMYND8, ZNF296, ZNF416, ZSCAN25, ZSWIM6
Column: NIHMS2117943-supplement-MMMC6.xlsx-SupplementalTableS5-Gene

Genes (1093): AASDHPPT, ABCA7, ABCB6, ABHD4, ACBD3, ACIN1, ACLY, ACTB, ACTN1, ACTN4, ACTR8, ADAMTS1, ADH5, ADI1, ADIPOR2, ADISSP, ADK, ADORA2B, ADPGK, AGTRAP, AHCY, AHSA1, AIFM2, AK1, AKAP12, AKR7A2, ALDH5A1, ALDH7A1, ALDH9A1, ALG13, ALPI, ALPK2, ALPP, ALYREF, ANAPC7, ANKFY1, ANKH, ANKRD39, ANO6, ANXA6, AP1G1, AP1S1, AP2B1, APEH, APEX1, APLP2, APP, AQP3, ARCN1, ARHGEF39, ARL3, ARPC5, ASAH1, ATF3, ATOX1, ATP1A1, ATP2A2, ATP5F1A, ATP5MC2, ATP6AP1, ATP6V1A, ATXN10, ATXN2L, AUP1, B2M, B3GALT6, B4GALT1, BACE2, BAG6, BASP1, BAX, BBS4, BCAR1, BID, BIRC5, BIRC6, BLMH, BMP1, BOD1L1, BORA, BPNT1, BRCA1, BRD8, BROX, BSG, BST2, BTBD1, BUB3, C14orf119, C15orf40, C1QBP, C1QTNF6, C1orf174, C4BPB, C8orf33, CALD1, CALM3, CALR, CAPN2, CAPZA2, CARS2, CASP9, CAST, CAV1, CBX1, CBX6, CC2D2A, CCDC34, CCDC47, CCDC51, CCDC6, CCDC86, CCNB2, CCNT2, CCPG1, CCT3, CCT7, CD2BP2, CD44, CD59, CDC25B, CDCA5, CDK2, CDK2AP2, CDK5RAP3, CDKN3, CEBPZOS, CELF1, CENPB, CENPF, CENPN, CENPO, CENPV, CENPX, CEP20, CEP55, CEP57, CERCAM, CETN2, CFD, CFL1, CHCHD1, CHD1L, CHLSN, CHMP1A, CHMP2A, CHTF18, CIB1, CINP, CISD3, CKAP4, CLNS1A, CLPP, CLPTM1L, CMIP, CMPK1, CNIH4, CNN2, CNOT11, CNOT9, COA4, COA6, COL4A2, COL9A3, COLGALT1, COMMD1, COMMD4, COMMD9, COMTD1, COPE, COPG2, COPS2, COPS6, COPZ1, COX4I1, CPS1, CPSF6, CPTP, CPVL, CRBN, CRCP, CREB3L1, CRIPT, CRLS1, CRTAP, CSTB, CTNNB1, CUL4A, CUL4B, CUTA, CYB5D2, CYB5R1, CYB5R3, CYC1, CZIB, DAB2IP, DAG1, DAP, DAZAP1, DBF4B, DCAF7, DCTN6, DDR1, DDX1, DDX20, DDX21, DDX46, DDX54, DDX56, DESI1, DGUOK, DHCR7, DHX15, DHX33, DHX8, DIAPH3, DKC1, DLAT, DLL3, DMD, DNAAF2, DNAAF5, DNAJA2, DNAJC11, DNAJC15, DNPEP, DNTTIP2, DPM2, DPP7, DROSHA, DSG2, DTYMK, DUS2, DUSP11, DYNC2I2, DYNLL1, DYNLRB1, E4F1, ECE1, ECE2, ECI1, ECI2, EDC4, EEF1A2, EEIG2, EFTUD2, EGFR, EHMT2, EIF2AK1, EIF2B1, EIF2S1, EIF3D, EIF3G, EIF3I, EIF4B, EIF4EBP1, EIF4G1, ELAVL1, ELF3, ELP4, ELP5, EMC1, EMC10, EMP3, ENAH, EPOR, EPRS1, ERGIC3, ERH, ERI3, EXOSC8, EXT2, EZR, F12, FAAH2, FADS1, FAM114A1, FAM174C, FAM216A, FANCI, FASTKD2, FASTKD3, FBH1, FBN2, FBRS, FBXO11, FBXO33, FBXO34, FCHO1, FDX1, FERMT2, FERRY3, FH, FKBP4, FLNB, FMNL1, FNDC3A, FNTA, FOXJ3, FPGS, FSCN1, FSTL1, FUOM, FUS, FXYD5, FZD2, G3BP1, GADD45GIP1, GALE, GALNT2, GALNT7, GANAB, GAPVD1, GARS1, GART, GCAT, GCN1, GDA, GDE1, GEMIN2, GEMIN4, GGA2, GGCT, GID4, GK5, GLG1, GLO1, GLRX2, GMFB, GMPS, GNAI3, GNAS, GNS, GOLM1, GOLPH3, GON7, GORAB, GPATCH11, GPC1, GPNMB, GPR108, GPRC5A, GPX4, GRAMD1A, GRAMD4, GRHPR, GRIN2D, GRINA, GSDME, GSE1, GSPT1, GSR, GSTM3, GTF2H3, GTF2H5, GTF3C4, GTSE1, GUCD1, GYG1, H3C8, HACD2, HACD3, HADHB, HAGHL, HAT1, HCFC1R1, HDAC2, HDDC3, HDGF, HDLBP, HGSNAT, HILPDA, HLA-E, HM13, HMG20B, HNRNPA0, HNRNPA2B1, HNRNPH1, HNRNPLL, HNRNPR, HNRNPU, HOMEZ, HOXB7, HOXC10, HOXC11, HS1BP3, HS6ST2, HSBP1, HSD17B4, HSD17B8, HSDL2, HSP90AA1, HSPA4L, HSPA5, HSPA8, HSPB7, HSPD1, HSPG2, HYPK, IARS1, IDE, IDI1, IFNGR2, IFRD2, IKBKG, IMMP2L, IMP4, INCENP, INO80E, IPO9, IRF3, IRS2, ISG15, IST1, ITGB3BP, ITM2B, IWS1, JAK1, JAZF1, JKAMP, JMJD4, JMJD8, JPT1, JPT2, JUND, KANSL2, KARS1, KCNAB2, KCNK15, KCTD20, KDELR2, KDM2A, KDM5B, KDM5C, KHDRBS1, KIAA0586, KIAA0825, KIAA1671, KIF22, KIF2C, KIF3A, KIF4A, KIFC1, KLF10, KLF16, KLHL20, KMT5A, KNL1, KPNA6, KPNB1, KRT17, KYNU, L3MBTL2, LAGE3, LAMTOR4, LANCL2, LAPTM4B, LARP1, LARP4B, LBR, LDB1, LGALS1, LIN9, LMAN1, LMNA, LMNB2, LMO7, LONP2, LPCAT1, LRP10, LRP5, LRPAP1, LRPPRC, LRRC41, LRRC59, LSG1, LSM7, LTV1, MACROD1, MAD2L2, MAFK, MAGT1, MAIP1, MAK16, MALSU1, MAN2B1, MAP1S, MAP2K5, MAP4, MAPK1, MAPK12, MAPK1IP1L, MARS2, MAT2A, MATR3, MAX, MAZ, MB, MCAM, MCF2L, MCL1, MCM4, MCM7, MDC1, MDH1, MEA1, MED14, MED24, MED6, METAP2, METTL26, METTL9, MFAP3, MFSD12, MGMT, MICOS13, MIEN1, MINPP1, MIX23, MKLN1, MLF2, MLX, MMP24, MND1, MOB1A, MPP7, MPV17, MRE11, MRM2, MRPL1, MRPL18, MRPL33, MRPL4, MRPL40, MRPS16, MRPS21, MRPS25, MRPS26, MRPS27, MRPS34, MRPS35, MSMO1, MSN, MSRA, MSRB3, MTCH1, MTPAP, MTX3, MYG1, MYL6, MYLK3, MYO1B, MYO1C, MYPN, MZT1, NAA15, NAB2, NACC2, NADK2, NAGPA, NAP1L1, NARS1, NAXD, NAXE, NCAPD3, NCBP2, NCEH1, NDUFA3, NDUFA9, NDUFAF4, NDUFAF6, NDUFB1, NDUFC2, NDUFV3, NEFH, NELFCD, NFIC, NFYB, NGDN, NGLY1, NIPA1, NIPSNAP2, NIT2, NLN, NNT, NOCT, NOL7, NONO, NOP56, NOTCH2, NPLOC4, NPR3, NPTN, NPTX1, NQO2, NR2F6, NRBP1, NRDC, NSD1, NSD2, NSF, NSMCE4A, NSUN2, NTHL1, NTMT1, NUAK2, NUBP2, NUCKS1, NUDCD2, NUDCD3, NUDT1, NUMA1, NUP133, NUP153, NUP160, NUP210, NUP85, NUP98, NYAP2, OAZ2, OGFR, OIP5, ORC1, ORMDL1, OTUD5, P3H2, P3H4, P4HB, PA2G4, PABPN1, PAFAH1B1, PAIP1, PAIP2, PARG, PARK7, PARP8, PARVA, PCBD1, PCBD2, PCBP2, PCGF1, PCID2, PCMT1, PCYOX1, PDCD2, PDCD6, PDCD6IP, PDE12, PDE3A, PDIA3, PDIA6, PDXK, PES1, PFN2, PGAP2, PGD, PGK1, PGLS, PGRMC2, PHACTR4, PHAX, PHF19, PHGDH, PIAS3, PIEZO1, PIGP, PIK3C2B, PJA2, PKM, PKP3, PLEC, PLIN3, PLOD2, PLPP5, PLS3, PLSCR3, PNPO, POC1A, POFUT4, POLD2, POLE3, POLR2A, POLR2E, POLR3K, PPA2, PPHLN1, PPIF, PPIL3, PPP1R15B, PPP1R35, PPP2R1A, PPP2R5D, PPP4R1, PPP6R3, PQBP1, PRAME, PRDX5, PRICKLE3, PRKAG1, PRKCSH, PRKDC, PRMT1, PRPF4, PRPF8, PRXL2B, PSEN1, PSMA4, PSMA5, PSMB2, PSMB3, PSMB4, PSMB8, PSMD1, PSMD10, PSMD12, PSMD4, PSMD8, PSMG3, PSMG4, PSRC1, PTBP1, PTBP2, PTBP3, PTDSS1, PTDSS2, PTGFRN, PTK2, PTK6, PTOV1, PTPA, PTPN18, PTRH2, PTRHD1, PUM1, PXDN, PXN, QPRT, QRICH1, QSOX1, QTRT1, RAB1B, RAB29, RAB30, RAB36, RAB3GAP1, RABGAP1, RABGGTB, RACK1, RAD23A, RAD23B, RANBP3, RANBP9, RANGAP1, RASIP1, RASSF9, RBBP4, RBM25, RBM42, RBMX2, RBPMS2, RBX1, RCC2, RCE1, RCN2, RDH11, RDH14, RDX, RECQL, REEP3, REEP5, RELB, RETREG3, REX1BD, REXO2, RFC3, RFK, RFNG, RGS2, RHNO1, RHOF, RIF1, RIN2, RLIM, RNF10, RNF114, RNF187, RNF7, RNLS, RNPEP, ROMO1, RPE, RPIA, RPL11, RPL30, RPL38, RPN1, RPN2, RPP25, RPRD2, RPS11, RPS19BP1, RPS23, RPS5, RPUSD1, RPUSD2, RRAGC, RRP12, RRP15, RRP36, RTF1, RTN4, RUVBL1, SACK1A, SACS, SAR1A, SAR1B, SARAF, SART3, SCAF11, SCAI, SCAMP4, SCARB1, SCD, SCML1, SCO1, SDHB, SEC13, SEC16A, SEC24B, SEC61A1, SEC61B, SEC62, SELENOI, SELENOO, SERBP1, SERINC1, SERINC3, SERPINB6, SERPINH1, SETD6, SF3A1, SF3B3, SGCB, SGCE, SGK1, SGO2, SH2D2A, SH3PXD2A, SH3PXD2B, SHARPIN, SHC1, SHCBP1, SHISA5, SIN3A, SIVA1, SIX5, SKIC8, SLC16A3, SLC16A6, SLC19A2, SLC22A3, SLC25A1, SLC25A13, SLC25A17, SLC25A3, SLC29A2, SLC2A4RG, SLC30A1, SLC30A6, SLC35A3, SLC35B1, SLC38A2, SLC39A4, SLC39A9, SLC50A1, SLC52A2, SLC7A1, SLC7A5, SLCO3A1, SLCO4A1, SLF1, SLTM, SMARCA4, SMARCA5, SMARCB1, SMC1A, SMC3, SMC4, SMPD4, SMU1, SNAP47, SNAPC3, SNAPC5, SNF8, SNRPB, SNTB2, SNU13, SNX1, SNX14, SNX6, SOD2, SON, SORBS2, SPC25, SPCS3, SPECC1, SPHK1, SPRYD3, SPTSSA, SQSTM1, SRA1, SRI, SRP72, SRRM2, SRSF1, SRSF8, SSB, SSR3, ST14, STAMBP, STARD7, STAU1, STEAP4, STIP1, STOM, STOML2, STRBP, STT3B, SUMO3, SUPT16H, SURF2, SUV39H1, SYAP1, SYF2, SYNCRIP, TACC3, TAF1, TAF12, TALDO1, TAP1, TAPBP, TBC1D9B, TBX1, TCERG1, TENM3, TENT4A, TEX264, TFR2, TFRC, TGFB2, TGM2, TGOLN2, THAP4, THBS1, THOC7, TICAM1, TIMM10B, TIMM13, TIMM22, TIMM23, TIMMDC1, TLX3, TM4SF1, TM9SF2, TMED1, TMED10, TMED3, TMED4, TMEM120A, TMEM132A, TMEM14C, TMEM160, TMEM161A, TMEM186, TMEM208, TMEM209, TMEM245, TMEM248, TMEM33, TMEM41A, TMEM64, TMEM65, TMPO, TNPO1, TNS2, TOGARAM2, TOMM22, TOMM40, TOR3A, TPD52L1, TPD52L2, TPGS2, TPM1, TRABD, TRABD2A, TRAF4, TRAF6, TRAF7, TRIM28, TRIM44, TRIM47, TRIM65, TRIM7, TRIOBP, TRIP13, TRIT1, TRMT1, TRMT10C, TRMT5, TRNAU1AP, TRNT1, TSC22D1, TSEN15, TSLIG3B, TSPAN4, TSR3, TTC32, TTK, TUBG1, TUFM, TWF2, TXNDC11, TXNRD1, TXNRD2, TYSND1, U2SURP, UBA1, UBAC2, UBC, UBE2E1, UBE2Q1, UBE2R2, UBE4B, UGGT1, UMPS, UNG, URB1, UROD, USP22, USP42, USP48, USP7, USP9X, UTP14A, UTP6, UXS1, VAMP8, VAV1, VCF1, VCL, VHL, VIM, VMA21, VPS26C, VPS4A, VPS51, WDR13, WDR18, WDR43, WDR55, WHR1, WNK1, WWTR1, XAB2, XPNPEP1, XPO1, XPO7, YAP1, YDJC, YIPF6, YOD1, YRDC, YWHAB, YWHAG, ZBED5, ZC3HC1, ZDHHC13, ZDHHC24, ZDHHC3, ZFX, ZMPSTE24, ZMYM3, ZNF195, ZNF267, ZNF281, ZNF384, ZNF451, ZNF503, ZNF581, ZNF644, ZNF703, ZNF746, ZWINT
Column: NIHMS2117943-supplement-MMC5.xlsx-Truncation_level_results-GeneSymbol

Genes (9): FH, GARS1, GSR, LAGE3, NAXE, NTHL1, PNPO, PPA2, TRNT1
Column: NIHMS2117943-supplement-MMC5.xlsx-ClinVar_testedisoforms-Gene

Genes (66): ABCB6, ADK, ADPGK, AKR7A2, ARL3, ATP2A2, B2M, B3GALT6, CENPV, CPVL, CUL4A, CUL4B, DYNC2I2, EGFR, FUOM, GANAB, GDE1, GEMIN4, GLG1, GNAS, GNS, GRAMD1A, GTF2H5, HCFC1R1, HM13, HSPG2, HYPK, INCENP, JMJD8, KDELR2, KIAA0825, LBR, LRP10, MIEN1, MINPP1, MSRA, MTCH1, NAA15, NAXD, NSF, PDE12, PNPO, PPP1R35, PPP2R5D, PSMG3, RAB30, REXO2, RLIM, RPIA, RPUSD2, SH3PXD2B, SLC19A2, SLC7A5, SMC3, STRBP, TALDO1, TFR2, TFRC, TGOLN2, TOR3A, TRABD, TRIT1, TSEN15, TXNRD2, UBC, YRDC
Column: NIHMS2117943-supplement-MMC5.xlsx-Missense_ISAs-GeneSymbol

Paper: PMC12718117
